Paper: PMC11921541
Source: Rummagene, which extracts columns of genes from supplementary tables. Genes are given as human symbols even where the study used another organism, and not in the table's order.

Column: 13062_2025_Article_609.nxml-Table_2-Gene_symbol
Genes (10): A2M, ADIPOQ, CLEC3B, FANCA, GLYATL1B, KAT7, KIT, METTL18, NUDT16L1, PLXNA4

Column: 13062_2025_609_MOESM5_ESM.xlsx-Suppl_Table_1_proteomics-Unnamed_2
Genes (183): A1BG, A2M, ACTA2, ACTB, ACTBL2, ADIPOQ, AFM, AGT, AHSG, AMBP, ANKRD12, ANXA1, AP3B2, APCS, APOA1, APOA2, APOA4, APOC2, APOC3, APOD, APOH, APOL1, APOM, ARHGEF5, ASAP2, ATAD2, ATP11A, ATP12A, ATRN, AZGP1, BCHE, BHLHE22, BTD, C1R, C1S, C2CD2L, C3, C4A, C4B, C9, C9orf153, CBS, CCDC180, CCL27, CCNL1, CD5L, CDKN2C, CEMIP2, CFB, CLEC3B, CLU, CNDP1, COG6, CP, CPN2, CRP, DUOX1, DYSF, ETFBKMT, F13A1, F13B, F2, FAHD1, FANCA, FCN3, FETUB, FGA, FGB, FGG, FILIP1L, FXR1, GC, GCC2, GDI1, GLYATL1, GLYATL1B, GOLPH3, GPX3, GSN, GSTT4, HBA1, HBB, HBD, HBG1, HBZ, HDC, HIP1, HP, HPR, HPX, IGLL1, IGLL5, INTS6, IQSEC3, ITIH1, ITIH2, ITIH4, ITLN2, JARID2, JCHAIN, KAT7, KIF21B, KIT, KL, KNG1, KRT1, KRT2, KRT9, LCAT, LGALS3BP, LMNTD1, LOC102724971, LOC122394732, LRG1, LTF, LUM, METTL18, MIS18BP1, MPHOSPH8, MYO1G, MYO3A, MYO7B, NCS1, NKIRAS1, NLRP8, NT5C1A, NUDT16L1, NUMA1, ORM1, ORM2, OTULIN, PANK2, PI4KA, PIGR, PIK3CA, PIKFYVE, PLG, PLXNA1, PLXNA2, PLXNA3, PLXNA4, PON1, PON3, POTEE, POTEF, POTEI, PROS1, PZP, RAB3GAP2, RB1CC1, RBP4, ROBO1, SAMD9, SART1, SART3, SERF2, SERPINA1, SERPINA3, SERPINA6, SERPINA7, SERPINC1, SERPIND1, SERPINF2, SERPING1, SHBG, SMC1A, SRP54, STXBP5L, SVIL, TBC1D32, TCHP, TF, TRIM35, TRPM6, TTR, UBE2L5, UBE2O, UGT8, VWA8, WWC1, YWHAZ, ZC3H6, ZNF644

Column: 13062_2025_609_MOESM5_ESM.xlsx-Supp_Table_3_protein-clinical-Unnamed_2
Genes (43): A2M, ACTBL2, ADIPOQ, AP3B2, APCS, APOC2, APOC3, APOD, APOH, ATP11A, BHLHE22, C1R, C3, CCDC180, CLEC3B, F13B, FANCA, FGB, FGG, GLYATL1B, GSTT4, HBG1, HP, HPR, KAT7, KIT, LCAT, METTL18, NUDT16L1, PIGR, PIK3CA, PIKFYVE, PLG, PLXNA1, PLXNA4, SAMD9, SERPINA6, SERPIND1, SHBG, SRP54, TRPM6, YWHAZ, ZC3H6
